Paper: PMC8700543
Gene lists read by software from the paper's tables and supplementary files (Rummagene). Names were converted to human gene symbols, whatever the organism studied; row order is not kept.

Column: cells-10-03515.nxml--Template
Caption: (Promega, Madison, WI, USA). Primer sequences, product sizes and annealing temperatures are listed in **Table 1**  Primer sequences, product sizes and annealing temperatures used to amplify the corresponding cDNA templatesGAPDHIL-6Smyd1ICAM1VCAM1CCL2
Genes (5): GAPDH, IL6, ICAM1, VCAM1, CCL2
